Paper: PMC6272082
Source: Rummagene, which extracts columns of genes from supplementary tables. Genes are given as human symbols even where the study used another organism, and not in the table's order.

Column: CAS-109-4015-s012.xlsx-Table_S11-Unnamed_3; CAS-109-4015-s009.xlsx-Table_S8-Unnamed_3
Caption: six SNP showed stronger impact in early‐onset gastric cancer (64 years old or younger) (**Tables S11**)  Click here for additional data file
Genes (5): DEFB121, CUX2, PRKAA1, ABO, PSCA

Column: CAS-109-4015-s002.xlsx-Table_S1-Unnamed_12
Caption: previously reported regions (1q22, 5p13.1, and 8q24.3) that included a total of 849 SNP (**Table S1**)  Click here for additional data file
Genes (66): THBS3, PRKAA1, PHETA1, ABO, LYPD2, TTC33, KHDC4, EFNA1, DEFB124, UBQLN4, THEM6, RXFP4, TRIM46, MTX1, RAB25, COX4I2, DEFB118, MEX3A, GBA1, DEFB116, DAP3, CUX2, GML, LMNA, MSTO1, RIT1, DEFB123, SCAMP3, REM1, ARHGEF2, DTX1, UBAC2, PTGER4, CCDC63, MYL2, CARD6, HCN3, JRK, DEFB119, C7, PKLR, YY1AP1, RAB3C, ASH1L, KRTCAP2, FDPS, ARC, LY6D, BAZ2B, PSCA, SYT11, GON4L, SLURP1, ATXN2, LY6K, TRIML1, DEFB115, MUC1, RPL37, LYNX1, ID1, DEFB121, SSR2, ADGRB1, ENTREP3, CLK2

Column: CAS-109-4015-s005.xlsx-Table_S4-Unnamed_12
Caption: with a P value of <5 × 10−8, as shown in Figure 1 and **Table S4**  Click here for additional data file
Genes (52): PTGER4, DEFB119, LY6D, GON4L, CLK2, BAZ2B, DEFB115, PRKAA1, TRIM46, LYPD2, LYNX1, ABO, SLURP1, RPL37, THEM6, MTX1, SCAMP3, TTC33, MSTO1, MUC1, LY6K, SYT11, DEFB123, DEFB121, CARD6, RAB25, ARHGEF2, SSR2, KRTCAP2, CUX2, MEX3A, DEFB116, DAP3, RXFP4, REM1, ARC, ASH1L, CCDC63, UBQLN4, DEFB118, HCN3, THBS3, KHDC4, RIT1, PKLR, JRK, PSCA, GBA1, YY1AP1, ENTREP3, C7, FDPS
